Source: Rummagene, which extracts columns of genes from supplementary tables. Genes are given as human symbols even where the study used another organism, and not in the table's order.

Genes (6): MMP2, TIMP1, MMP12, MMP14, MMP9, IL6
Column: jpm-14-00317.nxml-Table_2-Gene; jpm-14-00317.nxml-Table_3-Unnamed_0

Paper: PMC10970968
